Paper: PMC13594740
Source: Rummagene, which extracts columns of genes from supplementary tables. Genes are given as human symbols even where the study used another organism, and not in the table's order.

Column: mmc1.docx-0-Name
Genes (5): CD59, EEF1A1, HSPA5, HSP90B1, BLOC1S1
